Paper: PMC12505706
Gene lists read by software from the paper's tables and supplementary files (Rummagene). Names were converted to human gene symbols, whatever the organism studied; row order is not kept.

Column: 11658_2025_Article_794.nxml-Table_1-Type
Genes (13): YTHDC2, RBM15B, HNRNPA2B1, YTHDF3, RBM15, YTHDF2, VIRMA, WTAP, YTHDC1, ALKBH1, ALKBH5, METTL16, METTL14

Column: 11658_2025_Article_794.nxml-Table_2-Type
Genes (9): NSUN3, TRDMT1, NSUN2, NSUN4, NSUN6, NSUN7, NSUN5, YTHDF2, YBX1
